Paper: PMC4664659
Gene lists read by software from the paper's tables and supplementary files (Rummagene). Names were converted to human gene symbols, whatever the organism studied; row order is not kept.

Column: mmc1.xlsx-supplementary_table_2-Selected_peak_gene_s
Caption: Supplementary Table 1. RNASeq data QC.Supplementary Table 2. Human genome copy number variations in 50 HCC patients.Supplementary Table 3. Human transcriptome variations in 50 HCC patients
Genes (29): APC BCL11B CADM2 CCND1 CCND3 CCNE1 CDH13 CDH8 CDK6 CDKN2A EIF2AK1 GATAD2A MET MYC MYH2 NCAM2 NEBL OR4K2 OR4M2 OR4P4 OR51F2 OR8D1 PIM1 PTEN RB1 TAS2R14 TPPP TSHR UGT2B17

Column: mmc1.xlsx-supplementary_table_3-Gene_Mutation
Caption: Supplementary Table 1. RNASeq data QC.Supplementary Table 2. Human genome copy number variations in 50 HCC patients.Supplementary Table 3. Human transcriptome variations in 50 HCC patients
Genes (33): AGAP6 AHDC1 AHNAK ARAP1 ARID1A AXIN1 BOD1L1 BPTF CCT8 CEP295 COL18A1 CPD CTNNB1 DHX34 FBF1 HAVCR1 HSPG2 KMT2C LAMA5 NBPF10 NCOR2 OBSCN PDE4DIP PKD1 PLEC POLRMT SHLD2 SON THBS1 TNRC18 TNRC6B TP53 ZC3H4
